Gene lists read by software from the paper's tables and supplementary files (Rummagene). Names were converted to human gene symbols, whatever the organism studied; row order is not kept.

Genes (15): GZMK CPA3 TPSG1 PRTN3 TPSD1 CPM GZMH TPSB2 GZMB ELANE CTSG GZMM CTSC GZMA CMA1
Column: ijms-25-13050.nxml-Table_1-Gene

Genes (21): CTSD PSMB10 CTSA CTSW ADAMTS6 PRSS12 SCPEP1 MMP17 ADAM23 CTSL ADAM28 CAPN10 CASP3 PLAU ADAMTS7 ADAM19 BACE2 CTSS CTSB ADAM15 DPP4
Column: ijms-25-13050.nxml-Table_2-Gene

Genes (11): TIMP2 TIMP3 TIMP1 LXN SERPINB1 CST3 SPINT1 ITIH4 CST7 SERPINH1 SERPINE1
Column: ijms-25-13050.nxml-Table_3-Gene

Genes (9): CLC NCF1 COCH LTF NCF2 LYZ MPEG1 MPO MNDA
Column: ijms-25-13050.nxml-Table_4-Gene

Genes (50): CD163 CD27 CD14 CD40LG VPREB3 VPREB1 CD248 CD4 CD19 MS4A6A CD82 CD300LF CD63 CD8B CD69 CD6 CD7 CD3G IGLL5 CD300E CD180 CD53 CD5 CD300C SLAMF6 CTLA4 CD81 CD300LB CD83 CD8A MZB1 CD300A CD68 CD2 LY86 CD96 JCHAIN CD28 CD40 CD3E TESPA1 CD3D CD72 CD34 CD36 CD33 ICOSLG CD9 ICOS CD200
Column: ijms-25-13050.nxml-Table_5-Gene

Genes (21): HLA-DOA HLA-DQA2 CD74 B2M HLA-A HLA-DPB1 CIITA HLA-B CD1A HLA-DQA1 HLA-DOB CD1B HLA-DMA HLA-E CD1C HLA-DPA1 CD1D HLA-C HLA-DQB2 HLA-DRB1 HLA-DRA
Column: ijms-25-13050.nxml-Table_6-Gene

Genes (26): FCGR1A FCRL1 FCRL6 FCER1A MRGPRX3 FCGR2B FCRLA FCGR2A FCRLB FCRL3 MILR1 FCGR3A CD200R1 FCGRT MRGPRX1 FCMR MS4A2 FCGR2C FCGR3B FCRL5 FCER1G MRGPRX4 FCER2 MRGPRX2 FCRL2 FCRL4
Column: ijms-25-13050.nxml-Table_7-Gene

Genes (16): NCR3 LILRB2 KLRG1 LILRB3 LILRA3 KLRC4 KLRB1 KLRC3 LILRA2 OSCAR LILRA1 LILRA6 NKG7 LILRB4 LILRB1 KLRK1
Column: ijms-25-13050.nxml-Table_8-Gene

Genes (16): FCN3 PROCR CR1 C3AR1 C2 FCN2 CFH C3 CFP C1QA CFD C1QC C1QB CR2 C9 FCN1
Column: ijms-25-13050.nxml-Table_9-Gene

Genes (18): NLRC3 TLR5 TLR8 TLR2 CLEC7A NOD1 TLR6 TLR1 TLR3 FADD MAVS TLR9 PLD4 TLR4 NOD2 TLR10 TLR7 MYD88
Column: ijms-25-13050.nxml-Table_10-Gene

Genes (15): LTC4S HPGDS PTGS1 ALOX5 HDC ENPP2 HPGD MAOB TBXAS1 PLA2G2A MAOA PTGS2 ANXA1 MBOAT7 LPCAT2
Column: ijms-25-13050.nxml-Table_11-Gene

Genes (19): HS3ST1 GNS EXT1 LGALS2 RENBP NDST1 EXTL3 VCAN GBE1 B4GALT5 SRGN GALNT6 HSPG2 SDC3 HS6ST1 NDST2 LGALS3 B3GNT5 GLT1D1
Column: ijms-25-13050.nxml-Table_12-Gene

Genes (15): PADI4 ALAS1 NAA10 NUDT18 PGD HMOX1 PADI2 ARG2 ACSL1 CYBB GLUL EPHX2 NUDT16 SAMHD1 ALDH2
Column: ijms-25-13050.nxml-Table_13-Gene

Genes (60): ZNF703 NR4A1 CEBPA MAFG ZNF787 ELF3 NFE2L3 HEY1 CTDSP1 VENTX SETBP1 KLF1 CAVIN1 BHLHE40 PBX1 BACH2 STRBP HHEX EBF1 ZNF385A CCDC9 RORC ZEB1 GATA1 MAF TCEA3 AFF3 ZNF831 KHDRBS2 LEF1 PAX5 RUNX2 GATA3 RNF157 MITF ZNF513 ZNF521 EPAS1 MEIS2 IRF5 ZNF827 CXXC1 ZEB2 ETS2 POU2AF1 ZNF467 ZMIZ1 KLF4 ZCCHC24 EIF2AK3 SPIB SCML4 GFI1 GLI3 GATA2 MYC E2F5 FOXP3 HES1 AFF2
Column: ijms-25-13050.nxml-Table_14-Gene

Genes (17): SOX11 SOX1 SOX7 SOX14 SOX17 SOX3 SOX18 SOX5 SOX12 SOX6 SOX2 SOX15 SOX8 SOX10 SOX13 SOX4 SOX9
Column: ijms-25-13050.nxml-Table_15-Gene

Genes (7): STAT4 STAT2 STAT6 STAT5B STAT3 STAT5A STAT1
Column: ijms-25-13050.nxml-Table_16-Gene

Genes (65): CSF1 IL31 ADM IL15 FGFBP2 TYMP IL9 IL34 IL25 CCL5 IL17F IL33 ADGRE2 IL5 PDGFA IL13 IL21 EPO IL32 IL3 LTB IFNL3 LIF IL36B IL23A TGFB1I1 VEGFB PDGFC TNFSF10 IFNL1 CSF2 CXCL16 CSF3 IFNL2 IL1A IL36A PDGFB IL16 TNF IL4 IL37 IL17A CXCL8 CCL2 VEGFA IL19 VEGFC IL24 CCL4 GDF15 IL20 IL26 IL2 CCL3 IL12A IL22 TGFA IL17B IL1B IL6 IL11 IL36G IL12B IL10 IL7
Column: ijms-25-13050.nxml-Table_17-Gene

Genes (56): IL17RD IL18R1 CCR7 IL1R2 IL17RC IL5RA IL17RB EPOR IL17RE TNFRSF13C IL20RB CRLF2 NFAM1 IL12RB1 IL9R TNFRSF9 IL3RA IL13RA2 IL17RA TNFRSF13B IL2RB IL6ST CXCR4 PTAFR TNFRSF21 CCR6 IL10RA CCR2 CXCR5 IL23R IL27RA CSF2RA IL13RA1 IL2RA CCR5 CSF3R IL10RB IL21R IL2RG IL31RA LTBR IL4R IL12RB2 IL22RA2 IL20RA IL22RA1 IFNLR1 CSF2RB CSF1R IL11RA IL6R IL1R1 IL7R ACVR1B KIT TGFBR3
Column: ijms-25-13050.nxml-Table_19-Gene

Genes (36): AMHR2 PLXNB2 MCOLN1 ADGRG1 LDLR LRP4 APOBR FZD5 HRH4 RXRA NPTXR CNR2 PTGIR ADORA3 STAB1 SCARF1 LRPAP1 EDNRB NRP2 DRD2 GPR18 TSPAN4 ADRB2 ADIPOR2 ESRRA GPBAR1 LRP1 MAS1L DRD5 HRH2 GPR174 GPR141 CNRIP1 VDR FZD1 TRPM2
Column: ijms-25-13050.nxml-Table_20-Gene

Genes (8): ATP1B1 CACNA2D2 FXYD6 TTYH3 CACNA2D1 KCNH8 KCNA3 KCTD12
Column: ijms-25-13050.nxml-Table_21-Gene

Genes (12): SIGLEC7 SIGLEC5 SIGLEC12 SIGLEC8 SIGLEC11 SIGLEC16 SIGLEC14 SIGLEC9 SIGLEC15 SIGLEC10 SIGLEC1 SIGLEC6
Column: ijms-25-13050.nxml-Table_23-Gene

Genes (8): S100A6 S100A9 S100A10 S100A12 S100Z S100A8 S100A11 S100A4
Column: ijms-25-13050.nxml-Table_24-Gene

Genes (40): ITGA7 ICAM3 ITGB5 ITGAV ICAM1 ITGB6 SELP ITGAM ITGAX MAL ITGA6 ITGB7 ITGA2 TMEM176B ICAM4 EMP1 ITGA8 ICAM5 ITGB2 ITGA9 ITGA1 ITGB8 AQP3 CELSR1 ITM2A PXN SELPLG ITGAL ITGA3 ITGB1 FAT1 ITGB4 ITGA4 GPNMB JAML ICAM2 TJP2 ITGA5 SIDT1 ITGB3
Column: ijms-25-13050.nxml-Table_25-Gene

Genes (103): GNAI1 TNIK PSTPIP1 TBC1D8 PITPNC1 PREX1 FYB1 PLEKHG1 NEDD9 CASS4 RAB3D HCK ALS2 RALGPS2 TCL1A TYROBP FGD2 CALB2 FHL3 ITK RHOH RILP PIK3R3 LMTK3 DGKG ARHGAP22 DUSP7 AGAP1 LRRK2 ARHGEF40 ADAP1 GNAQ EVPL PDE4D PRAM1 RAB34 ZAP70 DUSP4 LCP2 GIMAP7 BTK PDE4B ARHGEF10L RIN1 PLCB3 PPM1H PPM1F DAPK1 LCK GCSAML TBC1D9 MATK LAT NREP TIAM1 RHOU PLPPR2 YES1 CYFIP1 ABI3 SYK BANK1 BLK PLCG2 FGD6 FSCN1 SDCBP RASA4 DOK2 SNX22 DUSP3 PLEK DUSP6 PDE3B TPD52 RUSC2 DUSP23 RASGRP4 JAK3 AIF1 ICOSLG LIME1 BLNK ARHGAP18 GMPR RAB32 RGS13 ARAP1 HCST RAB27B RAB40C JDP2 LYN THEMIS PDE3A DUSP14 SIRPB1 RIN2 RASGEF1B CAMK4 NDRG2 SIT1 TIE1
Column: ijms-25-13050.nxml-Table_26-Gene

Genes (5): CLU CARD11 FAIM2 BCL2 MCL1
Column: ijms-25-13050.nxml-Table_27-Unnamed_0

Genes (7): EMILIN2 COL19A1 COL6A2 COL13A1 FERMT2 LAMA5 COL4A3
Column: ijms-25-13050.nxml-Table_28-Unnamed_0

Genes (21): SLC1A5 SLC40A1 SLC25A44 SLC16A3 SLC9A9 SLC8A3 SLC44A1 SLC9A1 SLC12A4 SLC7A7 SLC9A7 SLC18A2 SLC30A1 SLC39A11 SLC43A3 SLC2A9 SLC38A1 SLC15A3 SLC6A8 SLC18B1 SLC29A1
Column: ijms-25-13050.nxml-Table_29-Gene

Genes (14): CCND2 CDK14 G0S2 CCNA2 CCNE1 CCND1 CDK4 EGR3 CDK2 CDK6 CCNE2 CCNA1 CCND3 IER3
Column: ijms-25-13050.nxml-Table_30-Unnamed_0

Genes (6): LMNA BCL7A SF3B4 SLFN5 AHNAK2 PHLDA1
Column: ijms-25-13050.nxml-Table_31-Gene

Genes (12): CTTNBP2 MYO1F PDLIM7 TNS1 TUBB6 DBN1 MYO10 LSP1 GSN ADD2 TNNI2 TPPP3
Column: ijms-25-13050.nxml-Table_32-Unnamed_0

Genes (10): SNX21 STX3 EHBP1L1 AP5B1 DYNLL1 VPS37C TSPO STX11 NSG1 SNX22
Column: ijms-25-13050.nxml-Table_33-Gene

Paper: PMC11642334
